Paper: PMC7255237
Source: Rummagene, which extracts columns of genes from supplementary tables. Genes are given as human symbols even where the study used another organism, and not in the table's order.

Column: main.nxml--Hub_Gene
Caption: network nodes (degree >12). The information of these hub target genes was shown in **Table 2**  Information of hub target genes of SHL oral liquidCYP1A1CCNB1NCOA2ERBB2PSMD3GSK3BF2MDM2PTK2MYCCASP3ARNCOA1CCND1NR3C1MAPK8RELAFOSVEGFACDK1CTNNB1EGFRESR1APPAKT1PIK3R1SRCTP53
Genes (28): AKT1, APP, AR, CASP3, CCNB1, CCND1, CDK1, CTNNB1, CYP1A1, EGFR, ERBB2, ESR1, F2, FOS, GSK3B, MAPK8, MDM2, MYC, NCOA1, NCOA2, NR3C1, PIK3R1, PSMD3, PTK2, RELA, SRC, TP53, VEGFA

Column: mmc2.xlsx-Sheet_1-Common_name
Genes (204): ABCB1, ABCC1, ABCG2, ACACA, ACHE, ADORA1, ADORA2A, ADRA1A, AHR, AHSA1, AKR1A1, AKR1B1, AKR1B10, AKR1C1, AKR1C2, AKR1C3, AKR1C4, AKT1, ALB, ALDH3A1, ALK, ALOX12, ALOX15, ALOX5, APOD, APP, AR, ARG1, AURKB, AVPR2, AXL, BACE1, BCL2, BIRC5, CA1, CA12, CA13, CA14, CA2, CA3, CA4, CA5A, CA6, CA7, CA9, CACNA2D1, CAMK2B, CASP3, CASP7, CASP8, CASP9, CAV1, CCNB1, CCNB2, CCNB3, CCND1, CD38, CDK1, CDK5, CDK5R1, CHEK1, CHEK2, CHRM1, CHRM2, CHRM3, CHRM4, CHRM5, CHRNA2, COL3A1, CRP, CSNK2A1, CTNNB1, CTRB1, CTSD, CXCR1, CYCS, CYP19A1, CYP1A1, CYP1B1, CYP2C9, CYP3A4, DAPK1, DCAF5, DIO1, DRD4, DUOX2, EGFR, EIF6, ELK1, ERBB2, ERBB3, ESR1, ESR2, ESRRA, F2, F7, FASN, FLT3, FOS, FOSL1, GABBR1, GABRA1, GLO1, GRK6, GRM5, GSK3B, GSTM1, GSTM2, GSTP1, HIF1A, HK2, HSD17B1, HSD17B2, HSF1, HSPB1, ICAM1, IGF1R, IGF2, IGFBP3, IKBKB, IL6, IRF1, KDM4E, KDR, MAOA, MAPK8, MCL1, MDM2, MET, MGAM, MMP12, MMP13, MMP2, MMP3, MMP9, MPO, MUC1, MYC, NCOA1, NCOA2, NEK2, NEK6, NFE2L2, NFKBIA, NOS2, NOS3, NOX4, NOX5, NPEPPS, NQO1, NR1I2, NR1I3, NR3C1, NR3C2, NUAK1, NUF2, PARP1, PCNA, PDE10A, PGR, PIK3R1, PIM1, PKN1, PLA2G1B, PLAU, PLK1, PON1, POR, PPARG, PRKCA, PRSS1, PSMD3, PTGER3, PTGES, PTGS1, PTGS2, PTK2, PYGL, RAF1, RASA1, RASSF1, RB1, RELA, RUNX1T1, RUNX2, RXRB, SAE1, SELE, SLC2A4, SRC, SYK, TEP1, TNKS, TNKS2, TOP1, TP53, TP63, TP73, TTR, TYR, UBA2, VCAM1, VEGFA, XDH
